Paper: PMC5860961
Source: Rummagene, which extracts columns of genes from supplementary tables. Genes are given as human symbols even where the study used another organism, and not in the table's order.

Column: v1.xml-Table_1-EntrezSymbol
Genes (27): ATP5PF MB DECR1 HDHD2 PEBP1 LANCL1 MDH1 FCN1 TPI1 ADSS1 REXO2 GLRX2 DUSP3 CKM CHCHD10 MDH2 TPM3 TKT CSRP3 LST1 H2BC21 PCDHGB1 FABP3 CRIP2 RPS6KA1 NAP1L2 SUMF2

Column: v1.xml-Table_2-EntrezSymbol
Genes (31): TNNI3 TPI1 TKT MAZ CSRP3 DECR1 FABP3 MDH1 COL23A1 CHCHD10 FKBP2 CRABP2 H1-10 ATP5PF PEBP1 MB DDR1 PKLR OLFML3 REXO2 CKM PCDHGB1 C1orf185 MDH2 DAG1 FCN1 CRIP2 ARHGAP1 GLRX2 NDUFV2 ADSS1
